Source: Rummagene, which extracts columns of genes from supplementary tables. Genes are given as human symbols even where the study used another organism, and not in the table's order.

Genes (8): C9, C12orf57, CNOT11, C5, C6, C3, C4A, C2
Column: ANIE-64-e202414698-s001.pdf-29-Atom

Genes (8): C12orf57, C6, C4A, C9, C3, C2, C7, C5
Column: ANIE-64-e202414698-s001.pdf-29-Atom_2

Genes (11): PLAC8, SUPT20H, C12orf57, C5, C7, CDK5RAP1, C6, C2, C9, C3, C4A
Column: ANIE-64-e202414698-s001.pdf-29-Atom_3

Genes (10): C6, C9, C3, PLAC8, C7, C2, C4A, SUPT20H, C5, C12orf57
Column: ANIE-64-e202414698-s001.pdf-29-Atom_4

Genes (7): C5, C3, PLAC8, C2, C12orf57, C7, C6
Column: ANIE-64-e202414698-s001.pdf-31-Atom

Paper: PMC11701364
